Paper: PMC11302004
Source: Rummagene, which extracts columns of genes from supplementary tables. Genes are given as human symbols even where the study used another organism, and not in the table's order.

Column: 12967_2024_5529_MOESM1_ESM.xlsx-Sheet1-Table_S1_Inflammatory_response_gene_set
Genes (200): ABCA1, ABI1, ACVR1B, ACVR2A, ADGRE1, ADM, ADORA2B, ADRM1, AHR, APLNR, AQP9, ATP2A2, ATP2B1, ATP2C1, AXL, BDKRB1, BEST1, BST2, BTG2, C3AR1, C5AR1, CALCRL, CCL17, CCL2, CCL20, CCL22, CCL24, CCL5, CCL7, CCR7, CCRL2, CD14, CD40, CD48, CD55, CD69, CD70, CD82, CDKN1A, CHST2, CLEC5A, CMKLR1, CSF1, CSF3, CSF3R, CX3CL1, CXCL10, CXCL11, CXCL6, CXCL8, CXCL9, CXCR6, CYBB, DCBLD2, EBI3, EDN1, EIF2AK2, EMP3, EREG, F3, FFAR2, FPR1, FZD5, GABBR1, GCH1, GNA15, GNAI3, GP1BA, GPC3, GPR132, GPR183, HAS2, HBEGF, HIF1A, HPN, HRH1, ICAM1, ICAM4, ICOSLG, IFITM1, IFNAR1, IFNGR2, IL10, IL10RA, IL12B, IL15, IL15RA, IL18, IL18R1, IL18RAP, IL1A, IL1B, IL1R1, IL2RB, IL4R, IL6, IL7R, INHBA, IRAK2, IRF1, IRF7, ITGA5, ITGB3, ITGB8, KCNA3, KCNJ2, KCNMB2, KIF1B, KLF6, LAMP3, LCK, LCP2, LDLR, LIF, LPAR1, LTA, LY6E, LYN, MARCO, MEFV, MEP1A, MET, MMP14, MSR1, MXD1, MYC, NAMPT, NDP, NFKB1, NFKBIA, NLRP3, NMI, NMUR1, NOD2, NPFFR2, OLR1, OPRK1, OSM, OSMR, P2RX4, P2RX7, P2RY2, PCDH7, PDE4B, PDPN, PIK3R5, PLAUR, PROK2, PSEN1, PTAFR, PTGER2, PTGER4, PTGIR, PTPRE, PVR, RAF1, RASGRP1, RELA, RGS1, RGS16, RHOG, RIPK2, RNF144B, ROS1, RTP4, SCARF1, SCN1B, SELE, SELENOS, SELL, SEMA4D, SERPINE1, SGMS2, SLAMF1, SLC11A2, SLC1A2, SLC28A2, SLC31A1, SLC31A2, SLC4A4, SLC7A1, SLC7A2, SPHK1, SRI, STAB1, TACR1, TACR3, TAPBP, TIMP1, TLR1, TLR2, TLR3, TNFAIP6, TNFRSF1B, TNFRSF9, TNFSF10, TNFSF15, TNFSF9, TPBG, VIP
